Paper: PMC12809754
Source: Rummagene, which extracts columns of genes from supplementary tables. Genes are given as human symbols even where the study used another organism, and not in the table's order.

Column: mmc1.docx-0-ANTIGEN
Genes (11): CCR6, CD14, CD19, CD27, CD38, CD4, CD8A, CXCR3, IL7R, NCAM1, PTPRC
